Paper: PMC12396419 (part 6 of 10)
Gene lists read by software from the paper's tables and supplementary files (Rummagene). Names were converted to human gene symbols, whatever the organism studied; row order is not kept.

Column: mmc3.xlsx-ALk2-2-Gene_names
Genes (1281): A1BG, A2M, AARS1, ABHD14B, ABI3BP, ACAD10, ACADVL, ACAT1, ACLY, ACO1, ACO2, ACOT9, ACP5, ACSL1, ACTA1, ACTC1, ACTN1, ACTN2, ACTN4, ACTR1A, ACTR2, ACTR3, ADAM10, ADAM15, ADAM17, ADAMDEC1, ADAMTS1, ADAMTS4, ADH5, ADRM1, AEBP1, AGRN, AGTPBP1, AHCY, AHNAK, AHSG, AIF1, AIMP2, AK1, AK2, AKR1A1, AKR1B1, AKR7A2, ALB, ALDH1A1, ALDH1B1, ALDH2, ALDH7A1, ALDH9A1, ALDOA, ALDOC, ALOX5, ALYREF, AMBP, ANG, ANGPTL4, ANOS1, ANP32E, ANPEP, ANXA1, ANXA11, ANXA4, ANXA5, ANXA6, ANXA7, AP1B1, AP2A1, AP2A2, AP2B1, AP2M1, AP2S1, AP3B1, AP3D1, APCS, APEX1, APMAP, APOA1, APOA2, APOA4, APOB, APOC1, APOC2, APOC3, APOD, APOE, APOF, APOH, APOL1, APOL2, APRT, ARCN1, ARF4, ARF5, ARF6, ARHGAP1, ARHGAP25, ARHGDIA, ARHGDIB, ARHGEF18, ARL6IP5, ARMCX1, ARPC1B, ARPC2, ARPC3, ARPC4, ARPC5, ARRB1, ASAH1, ASPN, ATIC, ATL3, ATP1B3, ATP2A1, ATP2A2, ATP5F1A, ATP5F1B, ATP5F1C, ATP5F1D, ATP5MF, ATP5MG, ATP5MK, ATP5PB, ATP5PD, ATP5PF, ATP5PO, ATP6AP1, ATP6AP2, ATP6V0C, ATP6V1A, ATP6V1B2, ATP6V1D, ATP6V1G1, ATP6V1H, AZGP1, AZU1, B2M, B3GALT6, B3GAT3, B3GNT7, B4GALT5, BAG3, BANF1, BASP1, BAX, BCAP31, BGN, BIN1, BLVRA, BLVRB, BOLA2, BST2, BTK, C1QA, C1QB, C1QBP, C1QC, C1QTNF5, C1R, C1S, C2, C3, C4BPA, C5, C5AR1, C6, C7, C8A, C8B, C8G, C9, CA1, CA2, CA3, CACYBP, CALD1, CALR, CALU, CAMK2D, CAND1, CANX, CAP1, CAPG, CAPN1, CAPN2, CAPNS1, CAPRIN1, CAPZA1, CAPZA2, CAPZB, CASQ2, CAST, CAT, CAV1, CAV2, CAVIN1, CAVIN4, CBLN4, CBX3, CCAR2, CCDC27, CCDC80, CCL18, CCL19, CCS, CCT2, CCT3, CCT4, CCT5, CCT7, CCT8, CD14, CD151, CD163, CD2, CD38, CD44, CD59, CD63, CD74, CD82, CD84, CD8A, CD9, CDC37, CDC42, CDH1, CDV3, CEMIP, CFB, CFD, CFH, CFHR1, CFI, CFL1, CHCHD3, CHI3L1, CHMP2A, CHMP4A, CHMP6, CHRDL1, CILP, CIRBP, CKAP4, CKB, CKM, CKMT2, CLEC11A, CLEC3B, CLIC1, CLIC2, CLIC4, CLTA, CLTB, CLTC, CLU, CMPK1, CNDP2, CNN3, COL10A1, COL12A1, COL14A1, COL15A1, COL18A1, COL1A1, COL1A2, COL3A1, COL4A2, COL5A1, COL5A2, COL5A3, COL6A1, COL6A2, COL6A3, COL8A1, COLGALT1, COMP, COPA, COPB1, COPB2, COPE, COPG1, COPS2, COPS4, COPS5, CORO1A, CORO1B, CORO1C, CORO7, COTL1, COX4I1, COX5A, COX5B, COX6B1, COX6C, CP, CPB2, CPPED1, CRIP1, CRIP2, CRISPLD2, CROCC, CRYAB, CRYL1, CS, CSK, CSRP1, CSRP3, CSTA, CSTB, CTHRC1, CTNND1, CTSB, CTSC, CTSD, CTSG, CTSS, CTSZ, CXCL10, CXCL12, CXCL13, CXCL14, CXXC4, CYB5A, CYB5R1, CYB5R3, CYBA, CYBB, CYC1, CYCS, CYRIB, DAD1, DARS1, DBI, DBN1, DBNL, DCD, DCK, DCN, DCTN1, DCTN2, DDAH2, DDB1, DDI2, DDOST, DDT, DDX17, DDX5, DECR1, DES, DHRS7, DHX9, DIAPH1, DKK3, DLAT, DLD, DLST, DNAH1, DNAJA1, DNM2, DNPEP, DOCK2, DPYSL2, DPYSL3, DPYSL5, DSTN, DUSP3, DYNC1H1, DYNC1I2, DYSF, EBF2, EBI3, ECHS1, ECI1, ECM2, EDF1, EEA1, EEF1A2, EEF1B2, EEF1D, EEF1G, EEF2, EFEMP1, EFEMP2, EFHD2, EHD1, EHD2, EHD4, EIF2S1, EIF3A, EIF3B, EIF3D, EIF3E, EIF3L, EIF4A1, EIF4A2, EIF4A3, EIF4B, EIF4G1, EIF4H, ELANE, ELAVL1, ELN, EMILIN1, EMILIN2, ENO1, EPB41L2, EPB41L3, EPHX1, EPRS1, ERAP1, ERH, ERP29, ERP44, ESD, ESYT1, ETF1, ETFA, ETFB, ETHE1, EWSR1, EZR, F10, F13A1, F2, F9, FABP5, FAM120A, FBLN1, FBLN2, FBLN5, FBN1, FBP1, FBP2, FCGR2B, FCRL5, FERMT2, FERMT3, FGA, FGB, FGG, FGL2, FH, FHL1, FKBP1A, FKBP2, FKBP3, FKBP5, FLNA, FLNB, FLNC, FLOT2, FMNL1, FN1, FNDC1, FSCN1, FTH1, FTL, FUBP1, FUCA2, FYB1, G3BP1, G6PD, GAA, GALK1, GANAB, GAPDH, GART, GBA1, GBP1, GBP2, GBP5, GC, GCA, GDI2, GET3, GGT5, GIMAP1, GIMAP4, GLA, GLIPR2, GLO1, GLOD4, GLRX, GLTP, GLUL, GMFG, GMPR2, GNAI2, GNAI3, GNAS, GNPTG, GOT2, GPC1, GPC4, GPI, GPNMB, GPR152, GPX1, GPX3, GRB2, GRHPR, GRIN3B, GSN, GSR, GSTK1, GSTO1, GSTP1, GYG1, GYS1, GZMA, GZMK, H1-0, H1-5, H3-7, H4C1, HABP2, HADH, HADHA, HADHB, HAGH, HBA1, HBB, HBD, HCLS1, HDGF, HDLBP, HEBP1, HEXB, HGF, HINT1, HK1, HK3, HLA-A, HLA-B, HLA-C, HLA-DPA1, HLA-DPB1, HLA-DQB1, HLA-DRA, HLA-DRB1, HLA-DRB3, HLA-DRB5, HLA-E, HLA-G, HM13, HMOX1, HNMT, HNRNPA0, HNRNPA2B1, HNRNPA3, HNRNPD, HNRNPDL, HNRNPF, HNRNPH3, HNRNPK, HNRNPL, HNRNPM, HNRNPR, HNRNPU, HNRNPUL1, HNRNPUL2, HP, HP1BP3, HPCAL1, HPX, HRG, HRNR, HSD17B12, HSD17B4, HSP90AA1, HSP90AB1, HSP90B1, HSPA13, HSPA4, HSPA5, HSPA8, HSPA9, HSPB1, HSPB2, HSPD1, HSPE1, HSPG2, HSPH1, HTRA1, HTRA4, HYOU1, ICAM1, IDH1, IDH2, IDH3A, IFI30, IFI35, IFIT2, IGFALS, IGFBP3, IGFBP7, IL16, IL18, IL4I1, ILF2, ILF3, IMMT, INHBC, INPP5D, IQGAP1, IQGAP2, ITGAM, ITGAV, ITGAX, ITGB1, ITGB2, ITGB5, ITGB6, ITIH1, ITIH2, ITIH4, ITIH5, ITM2B, JCHAIN, KARS1, KCNAB2, KCTD12, KHSRP, KLHL41, KNG1, KPNB1, KRT1, KRT10, KRT2, KRT5, KRT9, KYNU, LACTB, LAG3, LAMA4, LAMA5, LAMB1, LAMB2, LAMC1, LAMP1, LAMP2, LAP3, LASP1, LBP, LBR, LCP1, LCP2, LDB3, LDHA, LDHB, LECT2, LEP, LGALS1, LGALS3, LGI2, LILRB4, LIPA, LMAN1, LMAN2, LMNA, LMNB1, LMNB2, LOXL1, LOXL2, LPL, LPXN, LRP1, LRPPRC, LRRC15, LRRC59, LRRFIP1, LSP1, LTA4H, LTBP2, LTF, LUC7L2, LUM, LXN, LYN, LYZ, MACROH2A1, MAMDC2, MAP3K19, MAP4, MAPK1, MAPK3, MARCKS, MARCO, MAT2A, MATR3, MB, MDH1, MDH2, MDK, ME1, ME2, MEP1B, METRNL, MFAP5, MFGE8, MGAT1, MGP, MGST3, MIF, MLKL, MMP12, MMP14, MMP19, MMP9, MNDA, MPO, MSN, MSR1, MT-ATP6, MT-CO2, MT-CO3, MTDH, MTHFD1, MTPN, MUSTN1, MVP, MXRA5, MYBPH, MYDGF, MYH13, MYH14, MYH2, MYH3, MYH4, MYH6, MYH7, MYH8, MYH9, MYL1, MYL11, MYL2, MYL5, MYL6, MYL6B, MYL9, MYO1C, MYO1F, MYO1G, MYOF, MZB1, NACA, NAGK, NAMPT, NANS, NAP1L4, NAPA, NCEH1, NCF2, NCF4, NCKAP1L, NDUFA13, NDUFA6, NDUFB9, NDUFS1, NDUFS3, NDUFV1, NEB, NECAP2, NEDD8, NES, NIBAN1, NID1, NID2, NNMT, NNT, NONO, NOP56, NPEPPS, NPL, NPM1, NRP1, NSF, NSFL1C, NUCB1, NUCKS1, NUCLEOLIN, NUDT21, NUPR1, OAF, OAS2, OBSCN, OCIAD1, OGDH, OGN, OLA1, OLFML1, OLFML2B, OLFML3, ORM1, ORM2, OSTF1, OTUB1, P2RY13, P4HB, PA2G4, PABPC1, PACSIN3, PAFAH1B1, PAICS, PARK7, PARP1, PAX3, PCBP1, PCBP2, PCK2, PCMT1, PCOLCE, PCOLCE2, PDCD6IP, PDGFD, PDHA1, PDHB, PDIA3, PDIA4, PDIA6, PDLIM1, PDLIM3, PDLIM5, PEBP1, PECAM1, PFKL, PFKM, PFKP, PFN1, PGAM1, PGD, PGK1, PGLYRP2, PGM2, PGM3, PGM5, PGRMC1, PHB1, PHB2, PIP, PKM, PLA2G7, PLAU, PLCG2, PLD3, PLEC, PLEK, PLEKHO2, PLG, PLIN3, PLP2, PLS3, PLTP, PLXDC2, PODN, POLR2E, POLR2H, PON1, POSTN, PPA1, PPA2, PPIA, PPIB, PPP1R12A, PPP2R1A, PPT1, PRDX1, PRDX2, PRDX3, PRDX4, PRDX5, PRDX6, PRELP, PRG4, PRKAR1A, PRKCSH, PRKDC, PRMT1, PRPF19, PRPF8, PRSS23, PSAP, PSMA1, PSMA2, PSMA3, PSMA4, PSMA5, PSMA6, PSMB1, PSMB10, PSMB2, PSMB3, PSMB4, PSMB8, PSMB9, PSMC1, PSMC2, PSMC3, PSMC4, PSMC5, PSMD1, PSMD11, PSMD12, PSMD14, PSMD3, PSMD5, PSMD6, PSME1, PSME2, PTBP1, PTGDS, PTGES3, PTMA, PTMS, PTPA, PTPN18, PTPN6, PTPRC, PXDN, PYCARD, PYGL, QSOX1, RAB10, RAB14, RAB21, RAB7A, RAB8A, RAB8B, RAC1, RACK1, RALY, RAN, RARRES1, RARS1, RBM12B, RBM14, RCN1, RDH11, RDX, REEP5, RFTN1, RHEB, RHOG, RNASE4, RNH1, RNPEP, RPL10A, RPL11, RPL12, RPL13, RPL15, RPL17, RPL18, RPL18A, RPL19, RPL21, RPL23A, RPL24, RPL27, RPL27A, RPL28, RPL29, RPL3, RPL31, RPL35, RPL35A, RPL37A, RPL38, RPL4, RPL5, RPL6, RPL7, RPL7A, RPL8, RPL9, RPLP2, RPN1, RPN2, RPS11, RPS12, RPS13, RPS14, RPS15A, RPS16, RPS17, RPS18, RPS19, RPS2, RPS20, RPS21, RPS23, RPS24, RPS25, RPS28, RPS29, RPS3, RPS3A, RPS5, RPS6, RPS7, RPS8, RPS9, RPSA, RRAS, RRBP1, RSU1, RTCB, RTN1, RTN4, RTRAF, RTTN, RUVBL2, S100A1, S100A10, S100A11, S100A12, S100A13, S100A4, S100A6, S100A8, S100A9, SAA1, SAA4, SAMHD1, SARNP, SBDS, SCAMP2, SCO1, SCP2, SCPEP1, SDC1, SDCBP, SDHA, SDHB, SEC22B, SEC31A, SEC61B, SECTM1, SELENBP1, SELENOP, SEMA3C, SERBP1, SERPINA1, SERPINA3, SERPINA4, SERPINB1, SERPINB6, SERPINB8, SERPINB9, SERPINC1, SERPIND1, SERPINF1, SERPINF2, SERPING1, SERPINH1, SF3B1, SF3B2, SFN, SFPQ, SFRP2, SFRP4, SFXN3, SGCB, SGCD, SGCG, SH3BGRL, SH3BGRL3, SH3GL1, SHMT2, SHTN1, SIGLEC16, SIL1, SKP1, SLC25A11, SLC25A24, SLC25A3, SLC25A4, SLC35F6, SLC3A2, SLC4A1, SLMAP, SMAP2, SMOC2, SMU1, SND1, SNRNP200, SNRPD1, SNRPD2, SNRPD3, SNRPF, SNX1, SNX18, SNX2, SNX3, SNX6, SNX9, SOAT1, SOD1, SOD2, SOD3, SPCS2, SPON1, SPP2, SPTAN1, SPTB, SPTBN1, SPTBN4, SQOR, SRI, SRP14, SRP9, SRPX, SRRT, SRSF1, SRSF10, SRSF2, SRSF7, SSBP1, SSR1, SSR3, SSR4, ST3GAL1, ST8SIA4, STAB1, STAT1, STAT2, STAT3, STIP1, STMN2, STOM, STT3A, STX12, STX7, STXBP2, STXBP3, SUB1, SUCLG2, SULF1, SUMF2, SUN2, SURF4, SVEP1, SWAP70, SYK, SYNCRIP, TAGLN, TAGLN2, TALDO1, TAOK3, TAP2, TAPBP, TARS1, TBCA, TBCB, TCP1, TES, TF, TFRC, TGFBI, TGM2, THBS1, THBS2, THBS4, THRAP3, THY1, TIMP1, TIMP3, TINAGL1, TKT, TLN1, TMED10, TMED2, TMED7, TMED9, TMEM109, TMEM205, TMEM43, TMPO, TMSB10, TMSB4X, TMT1A, TMX1, TNC, TNFRSF17, TNFSF13, TNNC2, TNNI2, TNNT3, TNR, TNS1, TNXB, TOLLIP, TOMM22, TOR1AIP1, TOR1B, TPD52L2, TPD52L3, TPI1, TPM1, TPM2, TPM3, TPM4, TPP1, TPP2, TPT1, TRA2B, TRIM28, TRIM4, TRIM72, TRIP12, TRMT11, TSN, TSPAN14, TSPO, TTN, TTR, TUBA4A, TUBB, TUBB1, TUBB3, TUBB4A, TUBB4B, TUBB6, TUBB8, TUFM, TWF1, TWF2, TXN, TXNDC17, TXNDC5, TXNL1, TXNRD1, TYMP, UBA1, UBE2I, UBL5, UGDH, UGP2, UGT8, UPF1, UQCR10, UQCRB, UQCRC1, UQCRC2, UQCRQ, USO1, USP14, USP5, UTS2, UXS1, VARS1, VASP, VAT1, VCAM1, VCAN, VCL, VCP, VDAC1, VDAC2, VDAC3, VIM, VPS35, VSIG4, VTN, VWA1, WARS1, WAS, WDR1, XPO1, XRCC5, XRCC6, YBX1, YWHAB, YWHAE, YWHAG, YWHAH, YWHAQ, YWHAZ, ZC3HAV1, ZNF587B, ZYX

Column: mmc3.xlsx-ALk2-3-Gene_names
Genes (293): A2M, ABI3BP, ACTN1, ACTN4, ADH5, AEBP1, AHNAK, AHSG, ALB, ALDOA, AMBP, ANG, ANGPTL2, ANO8, ANXA1, ANXA5, ANXA6, AOC3, APCS, APOA1, APOA4, APOB, APOC1, APOE, APOLD1, APOM, ARHGDIA, ARPC4, ASPN, ATP5F1A, ATP5F1B, BANF1, BGN, BLVRB, C1QB, C1QC, C1S, C3, C4BPA, C5, C8A, C8G, C9, CA1, CALD1, CALML5, CANX, CAT, CAV1, CAVIN1, CAVIN3, CCDC80, CCL18, CCL19, CD151, CD44, CDH1, CENPE, CFH, CFL1, CILP, CKB, CLEC3B, CLTC, CLU, CMA1, CNN1, COL12A1, COL14A1, COL15A1, COL16A1, COL18A1, COL1A1, COL1A2, COL21A1, COL3A1, COL4A1, COL4A2, COL5A1, COL5A2, COL6A1, COL6A2, COL6A3, CP, CPA3, CPB2, CRIP1, CRIP2, CRLF1, CRMP1, CRYAB, CS, CSTB, CTSB, CTSD, CTSG, CXCL12, CXCL14, CYB5R3, DBI, DCD, DCHS2, DCN, DES, DPT, DPYSL2, DSTN, ECM2, EFEMP1, EHD2, EIF3E, ELN, EMILIN1, ENO1, EPHX1, ERH, F2, F9, FABP4, FABP5, FAU, FBLN1, FBLN2, FBN1, FBXW10, FCRL5, FGA, FGB, FGG, FHL1, FLNA, FMOD, FN1, FTH1, FTL, GAPDH, GC, GPD1, GPI, GSN, GSTP1, H1-0, H4C1, HADHB, HBA1, HBB, HBD, HBG1, HBG2, HLA-C, HNRNPA3, HNRNPD, HNRNPK, HPX, HSP90B1, HSPA5, HSPA6, HSPB1, HSPB6, HSPG2, HTRA1, IQGAP1, ITIH1, ITIH2, ITIH4, KLKB1, KNG1, KRT1, KRT10, KRT19, KRT2, KRT5, KRT6A, KRT7, KRT8, KRT9, LAMA5, LAMB2, LAMC1, LASP1, LBP, LDHA, LDHD, LGALS1, LMNA, LTBP1, LUM, MAP3K19, MFAP2, MFGE8, MMP7, MSN, MXRA5, MYH11, MYH14, MYH9, MYL6, NID1, NRXN2, NUTF2, OGN, OLFML1, OR1J2, P4HB, PAX3, PCOLCE, PCOLCE2, PDGFRL, PEBP1, PFN1, PGLYRP2, PGM5, PKM, PLEC, PLG, PLIN1, PLTP, PON1, POSTN, PPIA, PPIB, PRDX1, PRDX2, PRDX6, PRELP, PTGDS, PUS7, RACK1, RBP4, RNH1, RPL11, RPS16, RPS19, RPS20, RPS3A, RPS8, S100A10, S100A4, SDCBP, SERPINA1, SERPINA3, SERPINA4, SERPINC1, SERPIND1, SERPINF1, SERPING1, SERPINH1, SFPQ, SFRP2, SIGLEC16, SLC20A2, SLC4A1, SLIT3, SOD2, SOD3, SPON1, SPON2, SPTAN1, SRPX, STAB1, STK24, SYPL1, TAGLN, TAGLN2, TF, TGFBI, THY1, TIMP3, TINAGL1, TKT, TLN1, TMEM109, TMPO, TMSB4X, TNC, TNXB, TPI1, TPM1, TPM2, TPM3, TPM4, TPPP3, TTR, TUBB, TXN, VAT1, VCAN, VCL, VCP, VIM, VTN, VWF, ZNF587B

Column: mmc3.xlsx-ALk2-4-Gene_names
Genes (675): A2M, AADAC, ABAT, ABHD14B, ACAA1, ACAA2, ACADM, ACADS, ACADSB, ACADVL, ACAT1, ACO1, ACO2, ACOT13, ACOX2, ACSL1, ACTN1, ACTN4, ACTR1A, ACTR2, ACY1, ADH1A, ADH1B, ADH1C, ADH4, ADH5, ADH6, AEBP1, AGL, AGMAT, AGRN, AGXT, AHNAK, AIFM1, AK2, AK3, AKR1A1, AKR1B10, AKR7A3, ALB, ALDH1A1, ALDH1B1, ALDH1L1, ALDH2, ALDH3A2, ALDH4A1, ALDH5A1, ALDH6A1, ALDH7A1, ALDH8A1, ALDH9A1, ALDOA, ALDOB, ALDOC, AMBP, ANG, ANGPTL3, ANGPTL4, ANGPTL6, ANGPTL8, ANPEP, ANXA1, ANXA11, ANXA4, ANXA5, ANXA6, AOX1, APCS, APMAP, APOA1, APOA2, APOA4, APOA5, APOB, APOC1, APOC3, APOE, APOF, APOH, ARF6, ARG1, ARPC1B, ARPC2, ARPC3, ARPC4, ASB3, ASL, ASS1, ATP1A1, ATP5F1A, ATP5F1B, ATP5F1C, ATP5F1D, ATP5MF, ATP5MG, ATP5MK, ATP5PD, ATP5PF, ATP5PO, ATR, B2M, BAAT, BANF1, BASP1, BAZ2A, BCAP31, BDH1, BGN, BHMT, BLVRB, BPHL, C1QA, C1QB, C1QBP, C1QC, C1S, C2, C3, C4A, C4B, C4BPA, C5, C6, C7, C8A, C8B, C8G, C9, CA1, CA2, CALD1, CALML5, CALR, CANX, CAP1, CAPG, CAPN1, CAPZA1, CAPZB, CAT, CBR1, CBR3, CBR4, CBX3, CCT7, CD59, CD63, CD74, CD81, CDH1, CDS2, CES1, CES2, CFB, CFD, CHDH, CHST13, CKAP4, CLEC3B, CLIC1, CLTC, CLU, CLYBL, CMPK1, CNDP2, CNPY2, COL12A1, COL14A1, COL18A1, COL1A1, COL1A2, COL3A1, COL4A2, COL6A1, COL6A2, COL6A3, CORO1A, CORO1C, COX4I1, COX5A, CP, CPB2, CPS1, CPT1A, CPT2, CRIP2, CRYL1, CRYZ, CSRP1, CSTA, CSTB, CTNND1, CTSA, CTSD, CTSZ, CYB5A, CYB5R3, CYCS, CYFIP1, CYP2E1, CYP3A4, CYP3A5, DBNL, DCXR, DDAH1, DDOST, DECR1, DHCR24, DHCR7, DLST, DMGDH, DNAH7, DNASE1L3, DPT, DSG1, DSTN, EBI3, ECH1, ECHS1, ECI1, ECI2, EEF1D, EEF1G, EEF2, EHD4, EHHADH, EIF3B, EIF4A1, EMILIN1, ENO1, ENTPD5, EPB41L2, EPHX1, ERH, ERP29, ESYT1, ETFA, ETFB, ETFDH, ETHE1, EVL, F2, F9, FABP1, FAH, FAHD1, FASN, FBLN1, FBN1, FBP1, FBXL17, FDPS, FGA, FGB, FGG, FH, FIS1, FKBP3, FLG2, FLNA, FLNB, FLOT1, FMO3, FMO5, FN1, FTCD, FTL, GALK1, GAMT, GANAB, GAPDH, GATM, GCSH, GDI2, GLDC, GLYAT, GLYATL1, GNG12, GNMT, GOT1, GOT2, GPC1, GPC6, GPD1, GPI, GPX1, GRHPR, GSN, GSR, GSS, GSTK1, GSTO1, H1-0, H1-5, H4C1, H6PD, HAAO, HADH, HADHA, HADHB, HAO1, HBA1, HBB, HBD, HCLS1, HDAC1, HIBADH, HINT1, HINT2, HLA-B, HLA-C, HLA-DRA, HLA-G, HMGCL, HMGCS2, HMGN1, HNRNPA2B1, HNRNPA3, HNRNPD, HNRNPF, HNRNPK, HNRNPM, HNRNPU, HP, HPD, HPX, HRG, HRNR, HSD11B1, HSD17B10, HSD17B11, HSD17B13, HSD17B4, HSD17B6, HSD17B8, HSDL2, HSP90AA1, HSP90AB1, HSP90B1, HSPA5, HSPA8, HSPA9, HSPB1, HSPD1, HSPE1, HSPG2, IDH1, IDH2, IDH3A, IGSF8, ILRUN, INHBE, IQGAP1, IQGAP2, ISOC1, ITGB6, ITIH1, ITIH2, ITIH3, ITIH4, ITPRIPL1, JCHAIN, KHK, KHSRP, KMT2C, KRT1, KRT10, KRT16, KRT18, KRT2, KRT5, KRT6B, KRT8, KRT9, LAP3, LASP1, LBP, LCP1, LDHA, LDHB, LGALS4, LGMN, LIPC, LMAN1, LMNA, LMNB1, LONP1, LRPPRC, LSR, LYZ, MAOA, MAOB, MARCKS, MAT1A, MATR3, MCCC1, MDH2, MDK, MGP, MGST1, MGST3, MLEC, MME, MMUT, MPO, MPST, MSN, MT-CO2, MTHFD1, MTTP, MYH9, MYL6, NACA, NADK2, NAMPT, NDUFA12, NHERF1, NIPSNAP1, NIT2, NNMT, NNT, NONO, NPM1, NUCLEOLIN, OAF, OTC, P4HB, PA2G4, PABPN1, PAH, PARK7, PBLD, PC, PCBD1, PCBP1, PCBP2, PCCA, PCCB, PCK2, PCOLCE, PDCD6, PDCD6IP, PDE6B, PDIA3, PDIA4, PDIA6, PEBP1, PEPD, PFKL, PFN1, PGD, PGK1, PGM1, PGRMC1, PGRMC2, PHB1, PHB2, PHGDH, PIPOX, PKM, PLEC, PLG, PLS3, PON1, PON3, POR, POTED, PPA2, PPIA, PPIB, PRDX1, PRDX2, PRDX3, PRDX6, PRG4, PRKCSH, PSAP, PSMA1, PSMA2, PSMA5, PSMB1, PSMB3, PSMC5, PSME1, PSME2, PTBP1, PTGR1, PTMA, PYGL, PYM1, QDPR, QSOX1, RAB7A, RAB8B, RACK1, RAN, RBP4, RDH11, RDH16, RGN, RHOG, RIDA, RNH1, RPL10, RPL10A, RPL11, RPL12, RPL13, RPL15, RPL17, RPL18, RPL19, RPL21, RPL22, RPL24, RPL27, RPL27A, RPL28, RPL29, RPL3, RPL31, RPL35A, RPL36, RPL4, RPL5, RPL7, RPL8, RPL9, RPLP1, RPLP2, RPN1, RPS11, RPS14, RPS15A, RPS16, RPS18, RPS19, RPS2, RPS20, RPS21, RPS23, RPS24, RPS27L, RPS28, RPS3, RPS7, RPS8, RPS9, RPSA, RRBP1, S100A11, S100A8, S100A9, SAR1B, SARDH, SCAMP2, SCCPDH, SCP2, SDC1, SDC4, SDCBP, SDHA, SDHB, SEC22B, SEC61A1, SELENBP1, SERPINA1, SERPINA3, SERPINB1, SERPINC1, SERPINF1, SERPING1, SFPQ, SFXN1, SFXN3, SHMT1, SHMT2, SKIC2, SLC25A13, SLC25A3, SLC27A5, SLC2A2, SLC5A7, SLCO2B1, SMC3, SMOC1, SND1, SNRPD2, SNRPD3, SNRPF, SNX2, SOD1, SOD2, SORD, SPECC1L, SPP2, SPRYD4, SPTAN1, SPTBN1, SPTBN4, SQOR, SRI, SRP9, SRPX, SRSF1, SRSF2, SSBP1, SSR3, STBD1, STOM, SUCLG2, SULT2A1, SURF4, SYT12, TAGLN2, TALDO1, TAP1, TCP1, TEP1, TF, TFPI, TGFBI, TGM2, TICRR, TKFC, TKT, TLN1, TMED2, TMED9, TMEM205, TMPO, TMSB10, TMSB4X, TMT1A, TNC, TOM1, TPI1, TPM1, TPM3, TPM4, TPP1, TRAP1, TST, TTR, TUBB2A, TUFM, TXN, TXNDC5, TXNRD2, UGDH, UGP2, UGT1A1, UGT1A4, UGT2B4, UGT2B7, UQCRB, UQCRC1, UQCRC2, VASP, VCL, VCP, VDAC1, VDAC2, VIM, VTN, WDR1, XRCC5, XYLB, YWHAB, YWHAE, YWHAG, YWHAH, YWHAQ, YWHAZ, ZYX

Column: mmc3.xlsx-ALk2-5-Gene_names
Genes (725): A1BG, A2M, AACS, ABHD5, ACAA2, ACADM, ACADVL, ACLY, ACO1, ACO2, ACSL1, ACTN1, ACTN4, ACTR2, ACTR3, ADAMTSL4, ADH1B, ADIRF, AGPAT1, AHCY, AHNAK, AHNAK2, ALB, ALDH1A1, ALDH2, ALDH3A1, ALDH3A2, ALDH7A1, ALDH9A1, ALDOA, ALOX15B, ALYREF, AMBP, ANGPTL4, ANKRD23, ANXA1, ANXA4, ANXA5, ANXA6, AOC3, APCS, APEX1, APMAP, APOA1, APOA4, APOA5, APOB, APOC1, APOC3, APOC4, APOE, APOF, APOH, APOLD1, APRT, ARF6, ARHGAP1, ARHGDIA, ARL6IP5, ARPC1A, ARPC2, ARPC3, ARPC4, ARPC5, ASAH1, ASPN, ATL3, ATP5F1A, ATP5F1B, ATP5F1C, ATP5MF, ATP5PB, ATP5PD, ATP5PF, ATP5PO, ATP6V0C, ATP6V1E1, AWAT2, AZGP1, BAIAP2, BANF1, BGN, BLMH, BLVRB, BMP1, BTF3, C1QB, C1QBP, C1QC, C1QTNF12, C3, C5, C6, C7, C8A, C8B, C8G, C9, CA1, CALD1, CALML3, CALML5, CALR, CAND1, CANX, CAP1, CAPG, CAPN1, CAPN2, CAPZA1, CARD18, CASP14, CAST, CAT, CAV1, CAVIN1, CAVIN3, CBR1, CCDC80, CCL18, CCL19, CCT2, CCT3, CCT4, CCT6A, CCT8, CD109, CD207, CD44, CD5L, CDH1, CEP290, CFB, CFD, CFH, CFL1, CHRDL1, CILP, CIRBP, CKB, CKMT1A, CLEC3B, CLGN, CLIC1, CLTC, CLU, CMA1, CMPK1, CNDP2, CNN1, CNN2, CNOT12, COL12A1, COL14A1, COL15A1, COL18A1, COL1A1, COL1A2, COL21A1, COL3A1, COL4A2, COL5A2, COL6A1, COL6A2, COL6A3, COL6A6, COL7A1, COPS4, CORO1C, COX4I1, CP, CPA3, CPB2, CPZ, CRAT, CREBRF, CRIP2, CRLF1, CRYAB, CRYZ, CS, CST6, CSTA, CSTB, CTNNA1, CTNNA2, CTNNB1, CTSB, CTSD, CTSG, CTSV, CXCL12, CXCL14, CYB5A, CYB5R1, CYB5R3, CYC1, CYCS, DBI, DBNL, DCD, DCN, DCXR, DDB1, DDOST, DDX1, DES, DHCR24, DHCR7, DHRS7B, DLD, DLST, DMKN, DNAJB11, DPT, DPYSL2, DPYSL3, DSC1, DSC3, DSG1, DSP, DSTN, ECH1, ECHDC1, EEF1B2, EEF1D, EEF1G, EEF2, EFEMP1, EHD2, EHD4, EIF3A, EIF3B, EIF3G, EIF4H, ELN, ELOVL5, EMILIN1, ENO1, EPHA7, EPHX1, EPPK1, ERH, ESD, ESYT1, EVPL, F10, F13A1, F2, F9, FADS2, FAM180A, FASN, FAU, FBLN1, FBLN2, FBLN5, FBLN7, FBN1, FBXO10, FBXW10, FDPS, FGA, FGB, FGG, FH, FLG, FLG2, FLNA, FLNB, FN1, FSCN1, FTH1, FTL, G3BP1, GANAB, GAPDH, GC, GDI2, GLO1, GLOD4, GLRX, GLTP, GNG12, GOT2, GPD1, GPI, GPNMB, GPX1, GPX3, GREM1, GSN, GSPT2, GSTK1, GSTM3, GSTO1, GSTP1, H1-0, H1-5, H3-7, H4C1, HACL1, HADH, HADHA, HADHB, HBA1, HBB, HBD, HIBCH, HINT1, HINT2, HLA-A, HLA-B, HLA-C, HLA-DRA, HMGA1, HMGCS1, HNRNPA0, HNRNPA2B1, HNRNPA3, HNRNPAB, HNRNPD, HNRNPF, HNRNPK, HNRNPM, HNRNPR, HNRNPU, HP, HP1BP3, HPR, HPX, HRG, HSD17B10, HSD17B12, HSD17B4, HSP90AA1, HSP90AB1, HSP90B1, HSPA5, HSPA9, HSPB1, HSPD1, HSPE1, HSPG2, HTRA1, HTRA3, IDH1, IDH2, IGFALS, ILF2, ILF3, ILK, IMPA2, INHBC, IQGAP1, ITGB1, ITIH1, ITIH2, ITIH3, ITIH4, JUP, KCTD12, KLK10, KNG1, KPNB1, KRT1, KRT10, KRT13, KRT14, KRT15, KRT16, KRT17, KRT19, KRT2, KRT25, KRT27, KRT31, KRT5, KRT6A, KRT6C, KRT7, KRT71, KRT77, KRT79, KRT8, KRT80, KRT83, KRT85, KRT9, LAMA5, LAMB2, LAMC1, LAMP2, LBP, LCP1, LDHA, LDHB, LECT2, LFNG, LGALS1, LGALS3, LGALS7, LMNA, LMNB1, LMNB2, LOX, LTBP1, LUM, LYZ, MATR3, MDH1, MDH2, ME1, METRNL, MFAP4, MFGE8, MGAT1, MGP, MGST1, MIF, MPZ, MT-ATP6, MT-CO2, MTHFD1, MTPN, MYADM, MYH11, MYH9, MYL6, MYL9, MYO1C, NAGK, NAP1L4, NDRG1, NDUFV2, NID1, NONO, NPEPPS, NPM1, NSFL1C, NUCLEOLIN, OAF, OGN, OLFML1, OLFML3, ORM1, OSTF1, P4HB, PABPN1, PARK7, PCBP1, PCMT1, PCOLCE, PCOLCE2, PCSK9, PCYOX1, PDCD4, PDCD6IP, PDGFRL, PDHB, PDIA3, PDIA6, PDLIM1, PDLIM5, PEBP1, PFN1, PGD, PGK1, PGLS, PGLYRP2, PGM1, PGM5, PGRMC1, PGRMC2, PHB1, PHB2, PHGDH, PKM, PKP1, PKP3, PLEC, PLG, PLIN3, PLS3, PLTP, PODN, POF1B, PON1, POSTN, PPIA, PPIB, PPIC, PPL, PPP2R1A, PRDX1, PRDX2, PRDX3, PRDX5, PRDX6, PRELP, PRG4, PRKCSH, PRKDC, PRXL2A, PSAP, PSMA3, PSMA5, PSMA6, PSMB1, PSMB2, PSMB5, PSMC3, PSMC6, PSMD2, PSMD6, PSMD8, PSME1, PTGDS, PTMA, PTPA, PTPRF, PYCARD, PYGB, QSOX1, RAB14, RAB7A, RACK1, RAD23B, RALY, RAN, RBM3, RNH1, RPA3, RPL10A, RPL11, RPL12, RPL13, RPL14, RPL15, RPL17, RPL18, RPL21, RPL22, RPL23A, RPL24, RPL27, RPL27A, RPL28, RPL3, RPL30, RPL31, RPL36, RPL37A, RPL38, RPL4, RPL5, RPL6, RPL7, RPL7A, RPL8, RPL9, RPLP0, RPLP1, RPN1, RPS11, RPS13, RPS15A, RPS16, RPS18, RPS19, RPS2, RPS20, RPS23, RPS25, RPS26, RPS3, RPS3A, RPS4X, RPS5, RPS6, RPS7, RPS8, RPS9, RPSA, RTCB, RTN3, RTN4, RTTN, RUVBL2, RYR2, S100A10, S100A14, S100A16, S100A4, S100A8, S100A9, SBSN, SCP2, SDC1, SDF2, SDHA, SDHB, SEC61G, SELENBP1, SELENOP, SEMA3B, SERBP1, SERPINA1, SERPINA3, SERPINB12, SERPINB5, SERPINC1, SERPINE2, SERPINF1, SERPINF2, SERPING1, SERPINH1, SF1, SFN, SFPQ, SFRP1, SFRP2, SH3BGRL, SH3BGRL3, SH3GL1, SHMT1, SIGLEC16, SLC25A11, SLC25A3, SLC4A1, SNRPD3, SNX16, SOD2, SOD3, SORBS1, SPON1, SPTAN1, SPTBN1, SRI, SRP14, SRPX, SRSF3, SSBP1, SSR1, STIP1, STOM, SUB1, SUCLG2, SURF4, SYNCRIP, SYPL1, TACSTD2, TAGLN, TAGLN2, TALDO1, TCEAL5, TCHH, TCP1, TECR, TF, TGFBI, TGM1, THY1, TIMP3, TINAGL1, TKT, TLN1, TMED10, TMEM109, TMEM43, TMSB10, TNC, TNFRSF6B, TNS1, TNXB, TOLLIP, TPD52, TPD52L2, TPI1, TPM1, TPM2, TPM3, TPM4, TPP1, TPPP3, TPT1, TRIM25, TRIM28, TRIM29, TRIM4, TST, TTLL12, TTN, TTR, TUBA4A, TUBB, TUBB3, TUFM, TXN, TXNDC5, TXNL1, UBA1, UGP2, UQCRC1, UQCRC2, USP5, VAT1, VCAN, VCL, VCP, VDAC2, VIM, VPS35, VTA1, VTN, VWA1, WDR1, XPO1, XRCC5, XRCC6, YWHAB, YWHAE, YWHAG, YWHAQ, YWHAZ

Column: mmc3.xlsx-ALk2-6-Gene_names
Genes (669): A2M, ABAT, ABI3BP, ABLIM1, ACAA2, ACADM, ACADS, ACADVL, ACAT1, ACO2, ACOT13, ACOT9, ACSF2, ACSL1, ACSS1, ACTA1, ACTC1, ACTN1, ACTN2, ACTN4, ADAMTSL3, ADAMTSL4, ADCK2, ADHFE1, AEBP1, AFG3L2, AGL, AGRN, AHNAK, AIFM1, AK1, AK3, AK4, ALB, ALDH1B1, ALDH2, ALDH3A2, ALDH4A1, ALDH6A1, ALDH9A1, ALDOA, ALDOC, AMBP, ANGPTL3, ANK3, ANXA1, ANXA11, ANXA4, ANXA5, ANXA6, AOC3, APCS, APOA1, APOA4, APOB, APOBEC2, APOC3, APOE, APOO, ARF4, ARL6IP5, ARPC4, ASAH1, ASPN, ATP1A2, ATP1B1, ATP2A2, ATP5F1A, ATP5F1B, ATP5F1C, ATP5F1D, ATP5ME, ATP5MF, ATP5MG, ATP5MK, ATP5PB, ATP5PD, ATP5PF, ATP5PO, ATPAF1, ATXN7L3, BANF1, BCAM, BCAT2, BCKDK, BDH1, BGN, BLVRB, C17orf58, C1QB, C1QBP, C1QC, C2, C3, C4BPA, C5, C6, C8B, C8G, C9, CA1, CALD1, CALR, CANX, CAP1, CAPN1, CAPZA2, CASQ2, CAT, CAV1, CAV2, CAVIN1, CAVIN2, CAVIN3, CCDC80, CCT3, CCT4, CCT6A, CCT8, CD36, CD44, CD55, CDH13, CDH2, CFB, CFH, CFL1, CFL2, CHCHD3, CHRDL1, CISD1, CKB, CKM, CKMT2, CLTC, CLU, CNOT12, COL12A1, COL14A1, COL15A1, COL18A1, COL1A1, COL1A2, COL3A1, COL4A1, COL4A2, COL6A1, COL6A2, COL6A3, COL6A6, COL8A1, COL8A2, COQ5, COQ7, COQ8A, COQ9, COX4I1, COX5A, COX5B, COX6A1, COX6A2, COX6B1, COX7A1, COX7A2, CP, CPNE3, CPT1B, CRAT, CRIP2, CRLF1, CRP, CRYAB, CRYM, CRYZ, CS, CSRP3, CSTB, CTNNA1, CTNNA3, CTNNB1, CTSB, CTSD, CTSG, CYB5B, CYB5R1, CYB5R3, CYC1, CYCS, DAG1, DARS1, DCN, DCXR, DDB1, DDX1, DECR1, DES, DGLUCY, DIABLO, DLAT, DLD, DLST, DMD, DNM1L, DPYSL2, DSP, DYNC1H1, DYSF, ECH1, ECHS1, ECI1, ECI2, EEF1A2, EEF1D, EEF1G, EHD2, EHD4, ELN, EMILIN1, EMILIN3, ENO1, EPHX1, ERH, ETFA, ETFB, ETFDH, ETFRF1, EZR, F13A1, F2, F9, FABP3, FAM162A, FBLN1, FBLN2, FBLN5, FBN1, FGA, FGB, FGG, FH, FHL1, FLNA, FLNC, FLT1, FN1, FREM1, FTL, GAPDH, GASK1B, GC, GLO1, GNAI2, GNAO1, GNG12, GOT1, GOT2, GPC1, GPD1L, GPI, GPX3, GRHPR, GRPEL1, GSN, GSR, GSTK1, GSTM3, GSTO1, GSTP1, GSTT1, GYG1, GYS1, H3-7, H4C1, HADH, HADHA, HADHB, HBA1, HBB, HBD, HECTD4, HHATL, HIBADH, HIBCH, HK1, HLA-A, HMCN2, HMGB1, HNRNPK, HNRNPM, HNRNPU, HP, HP1BP3, HPSE2, HPX, HRC, HRG, HS3ST1, HSD17B10, HSDL2, HSP90AA1, HSP90AB1, HSP90B1, HSPA5, HSPA8, HSPA9, HSPB1, HSPB2, HSPB6, HSPB7, HSPD1, HSPE1, HSPG2, HTRA1, HTRA3, IARS2, IDH2, IDH3A, IDH3B, IDH3G, IGFALS, ILK, IMMT, ITGA2B, ITGA7, ITGB6, ITIH1, ITIH3, ITIH4, ITM2B, JUP, KCNIP3, KGD4, KIF20B, KIF5B, KNG1, KRT1, KRT10, KRT2, KRT9, KSR2, LAMA2, LAMA4, LAMA5, LAMB1, LAMB2, LAMC1, LAP3, LASP1, LBP, LDB3, LDHA, LDHB, LECT2, LGALS1, LGALS3BP, LMNA, LMNB2, LONP1, LRPPRC, LRRC47, LTBP1, LTBP2, LUM, MACROH2A1, MAOA, MAOB, MAP3K20, MB, MBD3L5, MCCC1, MCCC2, MDH1, MDH2, MEST, MFAP4, MFGE8, MGAT1, MGP, MGST3, MIF, MLIP, MMAB, MMUT, MPC2, MRPS7, MRPS9, MT-ATP6, MT-ATP8, MT-CO1, MT-CO2, MT-CO3, MT-CYB, MT-ND2, MT-ND4, MT-ND5, MT-ND6, MTCH2, MYBPC3, MYH10, MYH11, MYH13, MYH2, MYH6, MYH7, MYH9, MYL2, MYL3, MYL4, MYL5, MYL6, MYO1A, MYO1C, MYOM1, MYOM2, MYOM3, MYOZ2, NARS1, NDUFA1, NDUFA10, NDUFA11, NDUFA12, NDUFA13, NDUFA5, NDUFA6, NDUFA7, NDUFA8, NDUFA9, NDUFB10, NDUFB11, NDUFB3, NDUFB4, NDUFB5, NDUFB6, NDUFB8, NDUFB9, NDUFS1, NDUFS2, NDUFS3, NDUFS4, NDUFS6, NDUFS7, NDUFS8, NDUFV1, NDUFV2, NEBL, NEXN, NID1, NID2, NIT2, NLRX1, NNT, NPEPPS, NPPA, NTN1, OAF, OBSCN, OGDH, OGN, OLFML1, OPA1, ORM1, ORM2, OVGP1, OXCT1, P4HB, PAFAH1B2, PARK7, PCMT1, PCOLCE2, PCYOX1, PDCD6, PDHA1, PDHB, PDHX, PDIA3, PDIA6, PDLIM1, PDLIM3, PDLIM5, PEBP1, PFKM, PFKP, PFN1, PGD, PGK1, PGM1, PGM5, PHB1, PHB2, PIK3C3, PITRM1, PKM, PKP2, PLEC, PLG, PLS3, PODN, POSTN, PPIA, PPP2R1A, PPP5C, PRDX1, PRDX2, PRDX3, PRDX4, PRDX5, PRDX6, PRELP, PRG4, PRKAR1A, PROS1, PRSS23, PRXL2A, PSMA5, PSMC5, PSMD5, PSMD6, PTGDS, PXDN, PYGB, RAB21, RAB7A, RNASE4, RPL10A, RPL18, RPL21, RPL22, RPL24, RPL31, RPL4, RPL7A, RPLP2, RPS14, RPS16, RPS25, RPS3, RPS4X, RPS8, RSU1, RTN3, RTN4, S100A1, S100A10, S100A6, S100A9, SAA1, SAA2, SAMM50, SCO1, SDHA, SDHB, SEC22B, SELENBP1, SEMA3C, SERPINA1, SERPINA3, SERPINA4, SERPINB6, SERPINC1, SERPIND1, SERPINE2, SERPINF1, SERPING1, SERPINH1, SFRP1, SGCA, SGCB, SGCD, SGCG, SLC25A1, SLC25A11, SLC25A12, SLC25A20, SLC25A3, SLC25A4, SLC25A6, SLC27A6, SLC2A1, SLC2A4, SLC4A1, SLMAP, SMOC2, SMPX, SOD2, SORBS1, SORBS2, SPP2, SPTAN1, SPTB, SPTBN1, SRI, SRL, SRPX, SRPX2, SSBP1, ST3GAL1, STIP1, SUCLA2, SUCLG1, SUCLG2, SYNM, SYNPO, SYNPO2L, TAGLN, TAGLN2, TCAP, TCP1, TCP11L1, TF, TGFBI, TGM2, THBS1, THSD4, TIMM8A, TIMP3, TINAGL1, TLN1, TLN2, TMED10, TMED7, TMED9, TMEM65, TMOD1, TMX4, TNFSF13, TNNC1, TNNI3, TNNT2, TNXB, TOP1, TPI1, TPM1, TPM3, TPM4, TSKU, TST, TTN, TTR, TUBA4A, TUBA8, TUFM, TXN, TXNDC5, UGP2, UQCR10, UQCRB, UQCRC1, UQCRC2, UQCRQ, VAPB, VCAN, VCL, VCP, VDAC1, VDAC2, VDAC3, VIM, VPS35, VTN, VWA1, VWF, WDR1, WHRN, WNT11, WNT9B, XDH, XIRP1, YWHAG, YWHAZ
